Source: Rummagene, which extracts columns of genes from supplementary tables. Genes are given as human symbols even where the study used another organism, and not in the table's order.

Genes (30): EEF2, CLTC, CD9, HSP90AB1, FASN, TPI1, YWHAZ, PDCD6IP, SDCBP, TSG101, ACTB, CFL1, MSN, ANXA2, ALDOA, CD81, YWHAE, PPIA, ANXA5, ENO1, ALB, VCP, HSP90AA1, HSPA8, GAPDH, LDHA, PKM, CD63, PGK1, EEF1A1
Column: fncel-13-00530.nxml--Gene_symbol
Caption: CD81, and PDCD6IP (aka Alix), all considered exosome biomarkers, were identified only in S-EVs (**Table 1**)  Expression in small extracellular vesicles (S-EVs) and large EVs (L-EVs) fractions of the proteins more frequently identified in exosomesCD9HSPA8PDCD6IPGAPDHACTBANXA2CD63SDCBPENO1HSP90AA1TSG101PKMLDHAEEF1A1YWHAZPGK1EEF2ALDOAHSP90AB1ANXA5FASNYWHAECLTCCD81ALBVCPTPI1PPIAMSNCFL1

Paper: PMC6895008
